Paper: PMC3649844
Source: Rummagene, which extracts columns of genes from supplementary tables. Genes are given as human symbols even where the study used another organism, and not in the table's order.

Column: v1.xml-Table_1-Genes
Genes (6): BRCA1, ATM, BRCA2, PALB2, STK11, CDKN2A
